Paper: PMC2925661
Gene lists read by software from the paper's tables and supplementary files (Rummagene). Names were converted to human gene symbols, whatever the organism studied; row order is not kept.

Column: v1.xml-Table_II-Antigen
Genes (6): STAT1, IRF8, GAPDH, GFAP, IRF1, SPI1
